Gene lists read by software from the paper's tables and supplementary files (Rummagene). Names were converted to human gene symbols, whatever the organism studied; row order is not kept.

Genes (11): AFDN, ARHGEF12, CREBBP, ELL, MLLT1, MLLT10, MLLT3, MLLT6, MYH11, SEPTIN6, USO1
Column: 40164_2025_714_MOESM2_ESM.xlsx-Table_S2-Unnamed_2

Paper: PMC12539010
